Paper: PMC12362066
Gene lists read by software from the paper's tables and supplementary files (Rummagene). Names were converted to human gene symbols, whatever the organism studied; row order is not kept.

Column: mr-5-4-mr-2024-0076.nxml-Table_1-Natural_products
Genes (51): E2F2, YBX1, EWSR1, PSMA6, MAPK1, METTL3, REXO4, P4HB, BRAT1, DGKQ, FTO, PCLAF, RPL27A, IGF2BP1, LY96, ARF4, PAQR3, TLR4, DLAT, STAT3, DHFR, H2BC21, PDK2, PKM, MAFF, CTNNBIP1, HSPA5, JUN, LAMTOR5, NOP14, IDH1, RBBP4, PSENEN, PTPN11, PHGDH, TGM2, G6PD, NEU1, PC, KEAP1, IL17RA, SIRT3, WDR1, USP7, CREB1, SQLE, CA9, SDC4, PCK2, PRDX2, EIF2AK2
